Paper: PMC4123073
Source: Rummagene, which extracts columns of genes from supplementary tables. Genes are given as human symbols even where the study used another organism, and not in the table's order.

Column: cddis2014279x1.doc-0-Gene_Symbol
Caption: Click here for additional data file
Genes (263): ABCF2, ACO2, ACRV1, ACSL4, ACTN4, ADPRM, AFDN, AGO1, AKT2, ANKRD13B, ANKRD44, AP1M1, ARHGAP1, ARHGAP28, ARHGAP8, ARID1A, ARSD, ASB6, ASXL1, ATP6V0A1, AXIN2, BCL2L13, BRD3OS, BRF1, C2orf15, CALML4, CASP2, CAV1, CBL, CCDC125, CCDC69, CDC42BPB, CDK6, CDK8, CDK9, CEBPD, CENPL, CENPV, CERS6, CGN, CHD7, CHPT1, CHRM3, CLDN3, CNNM2, CNPY4, COL28A1, COQ10B, CRK, CSNK2B, CTF1, CYP27C1, DAXX, DCAF13, DCAF15, DCAKD, DDAH1, DDX17, DEDD, DGCR2, DHRS11, DIAPH2, DIP2B, DIP2C, DMAC2, DNAJC4, DYNC1LI2, EFCAB14, EFNB2, EHBP1L1, EIF4E2, ELL2, EME2, ENTR1, EPHA1, EPHB2, ERBB2, ERC1, EXOSC1, FAM86B1, FASN, FBXL18, FBXL20, FBXW10B, FGD6, FOXK2, FUS, FYN, G3BP1, GFUS, GLIS3, GLS2, GLYR1, GNAI2, GNAS, GNL3L, GOSR1, GPATCH4, GPC3, GPD2, HACD2, HEG1, HELB, HIPK3, HMGA1, HOXA6, ICAM1, IGF1R, IGIP, IL27RA, IL2RG, ILF3, INPP5B, INTS1, IRF6, ITGB4, JAK1, KCTD1, KIAA1217, KIRREL1, KLF12, KLRC3, KPNA6, KRTCAP2, L3MBTL1, LAD1, LARP1, LDLR, LMBR1, LNPEP, MAPK14, MBNL1, MED26, MET, MINDY4, MKNK1, MMP27, MRTFA, MRTO4, MTMR3, MYH14, MYOF, N4BP2L2, NAV2, NDE1, NDUFV1, NMT2, NR2F2, NRXN3, NSMAF, NSUN6, NUP58, OSBP, PAK6, PBRM1, PHF12, PICK1, PIGO, PLCD3, PLEKHB1, POLR3K, PPP1R3E, PPP2R3C, PREP, PRPF4, PSD4, PTBP1, QTMAN, RAB7A, RASAL2, RFFL, RGS4, RHBDD2, RHBDL2, RHEBL1, RMND5A, RNASEH2B, RPA1, RPRD1A, RUNX1, SAMD1, SELENOO, SERPINE2, SETDB1, SF3A1, SKIDA1, SKP2, SLC25A24, SLC27A4, SLC35E2B, SLC38A7, SLC44A1, SLC8A1, SMARCA2, SMARCA4, SMG7, SNRNP200, SNX21, SORBS1, SOS2, SOX4, SP110, SPG7, SPOP, SRGAP2, SSBP3, SSX2IP, STK4, STRADA, SUGP2, SULT1C2, SZRD1, TADA1, TBC1D5, TCP11L2, TFDP1, TFE3, TGFBRAP1, TK2, TKT, TMED4, TMEM127, TMEM259, TMEM39A, TMPRSS13, TNKS2, TNRC6A, TOP2A, TPM1, TRAF3IP2, TRAF6, TRAM2, TRIM2, TRIM3, TRIM31, TRPS1, TSC2, TSC22D2, TTC39A, TUBGCP3, TXLNG, UBALD1, UBE3B, UBE4B, UBXN7, USP21, USP9X, VHL, WDR1, WWC1, XIAP, XYLB, YLPM1, YPEL3, ZBTB18, ZCCHC2, ZFYVE9, ZNF233, ZNF518A, ZNF7, ZNF703, ZNRF1, ZXDB
